Source: Rummagene, which extracts columns of genes from supplementary tables. Genes are given as human symbols even where the study used another organism, and not in the table's order.

Genes (89): ACE, AKT1, ANPEP, C3AR1, CA1, CA12, CA2, CA4, CA9, CASP1, CASP3, CASR, CETP, CHRM1, CHRM3, CHRM4, CHRM5, CTSC, CTSK, CYSLTR1, DGAT1, DHFR, DLG4, DNMT3B, DNPH1, DOT1L, ECE1, ENPP2, ERAP1, ERAP2, EZH2, F10, F2, FDFT1, FDPS, FPGS, GGPS1, GLO1, GPR174, GPR34, GRB2, GRIK1, GRIK2, GRIK3, GSK3B, GSTA1, GSTM1, GSTP1, HRH1, IDO1, KDR, KISS1R, LPAR1, LPAR2, LPAR3, LPAR4, LPAR5, LPAR6, LTA4H, MAPK1, MAPK14, MME, MMP12, MMP2, MMP8, NR3C1, P2RY10, PIM1, PIM2, PIM3, PRSS1, PTGER4, S1PR1, S1PR2, S1PR3, S1PR4, S1PR5, SIRT1, SLC6A1, SOAT1, SPHK1, SPHK2, ST14, TMPRSS11D, TMPRSS15, TPH1, TRPV1, TYMS, ZAP70
Column: fcell-08-00444.nxml--Common_name
Caption: Transforming Growth Factor-beta 1 (TGF-β1) were identified as the upstream regulators of S1P signaling (**Table 6**)  Upstream regulators of the S1P molecular targets – Focus on cytokines and growth FactorsHGFIL13IFNGIFNB1VEGFATNFIL4VEGFBCSF1LIFCSF2CRHFGF16VEGFDTGFB1IL5IL1BIL21TIMP1IGF2

Genes (12): GPR174, LPAR1, LPAR2, LPAR3, LPAR4, S1PR1, S1PR2, S1PR3, S1PR4, S1PR5, SPHK1, SPHK2
Column: fcell-08-00444.nxml--Gene_symbol

Genes (20): CRH, CSF1, CSF2, FGF16, HGF, IFNB1, IFNG, IGF2, IL13, IL1B, IL21, IL4, IL5, LIF, TGFB1, TIMP1, TNF, VEGFA, VEGFB, VEGFD
Column: fcell-08-00444.nxml--Upstream_regulator

Genes (202): APEX1, APOE, ARHGAP35, ASAH1, ATG5, AXL, BCL6B, BHLHE41, BIRC7, BTBD7, BTG1, CABIN1, CAPNS1, CARD11, CASP1, CCKBR, CCNA1, CD209, CD4, CD81, CDK5R1, CDK6, CDKN2B, CEBPA, CELF2, CHRNA3, CLDN7, CLU, COL18A1, CRH, CSF1, CSF2, CTNNB1, CYSLTR2, DAXX, DDR2, DEF6, DICER1, DMTF1, E2F1, E2F4, EED, EHF, EIF2AK3, ELANE, ELAVL1, ENG, EP300, EPAS1, ERBB2, ESR2, EZH2, F10, FBLN2, FGF16, FHIT, FLT3, FOLR1, FOS, FOXM1, FOXN3, FSTL1, GABBR1, GABBR2, GIT1, GRB10, GTF2I, GTF3A, HDAC1, HDAC10, HEY1, HGF, HHEX, HIC1, HIF1A, HIF1AN, HNF4A, HNRNPA2B1, HSPA6, HTATIP2, HTT, IFITM1, IFNB1, IFNG, IFT88, IGBP1, IGF2, IL13, IL13RA2, IL1B, IL21, IL4, IL5, IRF1, IRF2, ITGA6, ITGB6, JMJD6, JUN, KCNMA1, KISS1, L1CAM, LGALS3, LIF, LPAR1, LTB4R2, MBD2, MCAM, MEMO1, MEN1, MET, MTA1, MTOR, MYOC, MYOF, NAALADL2, NEDD9, NKX2-5, NOS3, NR1H4, NR2F2, NSD3, OBSCN, OCLN, PAX8, PDLIM2, PIP5K1A, POU5F1, PPP1R1B, PPP2CA, PRDM1, PRKCB, PRKCD, PRKCE, PRLR, PROC, PROX1, PRSS2, PTGS1, PTPN9, PTPRR, RASSF1, RB1, RBL1, RBL2, RELA, RNF139, RNF19A, RPSA, RRP1B, RUNX3, S100A14, SCUBE3, SENP1, SENP7, SHC1, SIN3B, SLC20A1, SLC2A1, SMAD3, SMARCA2, SMARCA4, SMARCC1, SMARCC2, SOD3, SPINT2, SPOP, SRSF5, SRSF9, STAT3, TAC4, TFAP2A, TGFB1, TGFBR2, TGM2, THY1, TIA1, TIAL1, TIMP1, TIMP2, TLR9, TNC, TNF, TNFRSF11A, TP53, TP73, TPM3, TREM1, TRPC1, TUT1, TWIST1, UCHL5, UGCG, ULK1, VEGFA, VEGFB, VEGFD, XAF1, XRCC6, YAP1, ZMYND10, ZNF24
Column: Table_1.docx-0-Upstream_regulator
Caption: significant role (P < 0.05) as upstream regulators of the molecular targets of S1P (**Supplementary Table S1**)  The list of 263 upstream regulators identified based on the IPA core analysis of the molecular targets of S1P  Click here for additional data file

Paper: PMC7317666
